Paper: PMC8155860
Gene lists read by software from the paper's tables and supplementary files (Rummagene). Names were converted to human gene symbols, whatever the organism studied; row order is not kept.

Column: cancers-13-02369.nxml--mRNA
Caption: miRNA-mRNA expression correlation for the 15 most significantly correlated miRNA-mRNA pairs of that table. **Table 1**  Top 45 miRNA-mRNA pairs in IPMN (sorted by adjusted p-value). Each miRNA-mRNA pair has pval-corrected < 0.05 and appear at least 1 times in the following databases: targetScan_v7.1_17, miRSVR_aug10_17, miRDB_v5.0_21RAB21MORF4L1SUB1TPST2DDX24KLBVCX2CEBPAERO1LBHERPUD1UHRF1BP1S100A16PDK4VGLL2TRHDEFAM129AYWHABSETXZNF207ARPC5HNRNPFSLC25A25CTNNB1EIF1BDENND6AHDLBPSYBUTOPORSLPAR6IFRD1CYP46A1CPDSEL1LATP2C1CLIC1CRELD2BHLHE40TMED6RNF144AVLDLRMCMBP
Genes (41): ARPC5, ATP2C1, BHLHE40, BLTP3A, CEBPA, CLIC1, CPD, CRELD2, CTNNB1, CYP46A1, DDX24, DENND6A, EIF1B, ERO1B, HDLBP, HERPUD1, HNRNPF, IFRD1, KLB, LPAR6, MCMBP, MORF4L1, NIBAN1, PDK4, RAB21, RNF144A, S100A16, SEL1L, SETX, SLC25A25, SUB1, SYBU, TMED6, TOPORS, TPST2, TRHDE, VCX2, VGLL2, VLDLR, YWHAB, ZNF207
